Paper: PMC10876658
Source: Rummagene, which extracts columns of genes from supplementary tables. Genes are given as human symbols even where the study used another organism, and not in the table's order.

Column: 41408_2024_990_MOESM1_ESM.pdf-39-Unnamed_1
Genes (5): GTPBP1, GP2, GP6, CD36, GP5
